Source: Rummagene, which extracts columns of genes from supplementary tables. Genes are given as human symbols even where the study used another organism, and not in the table's order.

Genes (31): ADM, ARL9, ATG9B, BHLHE40, CCDC159, CDK5R1, CLGN, COL20A1, CPNE9, CXCL8, DEPP1, EPS8L2, FOXJ1, GADD45B, GADD45G, GPR157, H2BC15, HAMP, JUNB, MAMDC4, MFRP, PARP3, PENK, PLPPR2, PNMT, RASL11A, RNF207, SLC2A3, TH, TMEM82, WDR97
Column: pone.0251868.s006.xlsx-upreg_6h-Unnamed_1
Caption: for downregulated genes were much higher. All sets of DE genes are listed in **S1 Table**  Lists of DE genes in beef LT over time.(XLSX)  Click here for additional data file

Genes (18): BCL6B, DKK1, HES4, KIF26A, KLF2, MT-CYB, MT-ND1, MT-ND2, MT-ND3, MT-ND4, MT-ND4L, MT-ND5, MT-ND6, N4BP3, PPP1R16B, SAPCD2, XCR1, ZNF467
Column: pone.0251868.s006.xlsx-downreg_6h-gene_name
Caption: for downregulated genes were much higher. All sets of DE genes are listed in **S1 Table**  Lists of DE genes in beef LT over time.(XLSX)  Click here for additional data file

Genes (60): ADGRG5, ADM, AIFM3, ATG9B, BHLHE40, CCDC159, CCDC183, CCL21, CCL26, CD69, CD8A, COL20A1, COQ10B, CPNE9, CXCL8, DDIT3, DQX1, EPS8L2, FOXJ1, GADD45B, GADD45G, GPR157, H2AC25, H2BC15, HAMP, HSPA1A, ITGAD, JUNB, KIR2DL5A, LANCL3, LTF, MAMDC4, MC1R, MPP4, NRIP3, P4HA3, PARP3, PLPPR2, PNMT, PTGER2, PVRIG, RASL11A, RGS1, RNF207, SAP25, SCARF1, SCML4, SH2D2A, SLC20A1, SLC2A3, SLC39A5, STC2, TH, TKTL2, TMEM82, TNFSF14, TPSB2, WDR97, ZAP70, ZMYND10
Column: pone.0251868.s006.xlsx-upreg_24h-gene_name
Caption: for downregulated genes were much higher. All sets of DE genes are listed in **S1 Table**  Lists of DE genes in beef LT over time.(XLSX)  Click here for additional data file

Genes (112): ABHD15, ACACA, ACE2, ACLY, ACSM1, ACSS2, ADAMTS16, ADCY6, ADIG, ADIPOQ, ADIRF, ADORA1, ADTRP, ANGPTL8, ANKEF1, APOE, APOL6, ATF5, B3GNT6, CCDC3, CGAS, CHL1, CIDEA, CIDEC, CKB, CLDN10, CLDN15, COLQ, CRYBG1, CYP2B6, DCHS2, DKK1, ELOVL5, ELOVL6, EPHA7, FABP4, FASN, FBP1, FFAR4, FMO3, FYB2, G6PD, GLYAT, GNAI1, GSTA2, GSTT2, HERC1, HES4, HOXD4, IDH1, KCNK3, KLB, LBP, LEP, LGALS12, LHCGR, LIPE, LRATD2, MAL2, MCAM, MDFI, MFNG, MGST1, MST1, MT-CYB, MT-ND1, MT-ND2, MT-ND4, MT-ND4L, MT-ND5, MT-ND6, MTURN, MX2, NNAT, NRXN1, PAPSS2, PARS2, PCK1, PCK2, PDE3B, PLIN1, PPARG, PPP1R1B, PRR5L, PRRT4, PRUNE2, PTGER3, QPRT, RASEF, RBP4, RNF125, S100G, SAPCD2, SCD, SFRP5, SGK2, SLC13A3, SLC16A2, SLC16A7, SOST, TDRP, TECTB, TENM4, TF, TGM5, THRSP, TKT, TRARG1, TTPA, UVRAG, VWA2, XPNPEP2
Column: pone.0251868.s006.xlsx-downreg_24h-gene_name
Caption: for downregulated genes were much higher. All sets of DE genes are listed in **S1 Table**  Lists of DE genes in beef LT over time.(XLSX)  Click here for additional data file

Genes (271): ACKR1, ADGRG5, ADM2, AIFM3, AMDHD1, APOM, ARC, ARHGAP15, ARHGAP33, ARL9, ATG101, ATG9B, ATP5ME, AURKB, AVIL, BAIAP2L2, BCL2A1, BEND6, BHLHE40, BLOC1S1, BNIPL, C2CD4B, C8G, CARMIL2, CCDC183, CCDC30, CCDC34, CCER2, CCL11, CCL21, CCL25, CCL5, CCNP, CCR8, CD2, CD3D, CD3E, CD3G, CD5, CD52, CD6, CD69, CD7, CD79A, CD79B, CD8A, CD8B, CD96, CDC6, CDK3, CDK5R1, CDKL2, CENPA, CENPT, CEP55, CFAP91, CIB2, CILP2, CLDN11, COL20A1, COL2A1, COL7A1, COQ10B, CPNE9, CRABP2, CRTAM, CST6, CST7, CTSW, CXCL8, CXCR4, DBN1, DDIT3, DEPP1, DNAJB1, DPH2, DQX1, EBI3, ELOB, ENHO, EPS8L2, ETV2, EVPL, FAM193B, FBN2, FOXJ1, FXYD7, FYB1, GADD45B, GADD45G, GAL, GFAP, GLB1L2, GNB3, GNG3, GPR174, GXYLT2, H2AC11, H2AC25, H2BC15, HAMP, HAPLN2, HBB, HCST, HES6, HOXA4, HPN, HSD17B1, HSF4, HSPA1A, HSPA6, HYPK, IGIP, IKZF3, IL12RB1, IL17RB, IL18R1, IL2RB, INHA, INSL3, IPCEF1, ISYNA1, ITGA10, ITGAD, ITK, JUNB, KCNJ14, KCNK1, KIR2DL5A, KLRK1, LAG3, LANCL3, LAT, LAX1, LCK, LEF1, LRRC1, LRRC26, LTF, MACROD1, MAMDC4, MAPK15, MC1R, MFRP, MIS18BP1, MLLT11, MPP4, MPZ, MROH6, MRPL40, MSANTD1, MYB, MYBPH, MYL12B, MYL3, NACA, NCR3, NDC80, NDUFA3, NDUFAF8, NEFM, NKX6-3, NMRK2, NPFF, NRIP3, NSG2, NSMF, NT5C, NTSR2, NUPR1, NUPR2, NUSAP1, OSBPL7, OVGP1, P4HA3, PARP3, PENK, PKHD1L1, PLAC8L1, PLB1, PLLP, PLP1, PLPPR2, PNMT, PPP1R15A, PPP1R1A, PRAM1, PRF1, PSMG4, PTPN22, PTPRH, PVRIG, RAB33A, RAB37, RAC2, RAD51AP1, RASL11A, RBFOX3, REM2, RFXANK, RGS1, RHOF, RHOH, RINL, RNASE1, RNF207, RNF223, RPL23A, RPL36, RPL37, RYR2, S100A9, SAG, SAP25, SAXO2, SCARF1, SCML4, SCN2A, SEPTIN1, SERPINC1, SH2D2A, SLA2, SLAMF1, SLC20A1, SLC25A41, SLC27A5, SLC2A3, SLC39A2, SLC39A5, SLC9A5, SNCA, SPAG5, SPC24, SPDYA, SPTA1, SREK1IP1, STAT4, STC2, SUSD3, SYCP1, TCF7, TH, TKTL2, TLR9, TMC4, TMCO2, TMEM108, TMEM71, TMEM82, TMEM86B, TNFSF14, TNNI2, TNNT3, TOMT, TPSB2, TRAT1, TROAP, TTC21A, TUBB1, UBD, UBE2C, UGT8, UNC13D, UPP1, WDR97, XCL1, ZAP70, ZBTB20, ZFAND2A, ZMYND10, ZNF683
Column: pone.0251868.s006.xlsx-upreg_48h-gene_name
Caption: for downregulated genes were much higher. All sets of DE genes are listed in **S1 Table**  Lists of DE genes in beef LT over time.(XLSX)  Click here for additional data file

Genes (760): AAK1, ABCA1, ABCC9, ABHD15, ABHD18, ABHD2, ABL2, ACACA, ACADSB, ACAT2, ACBD5, ACE2, ACLY, ACOT11, ACOX1, ACP2, ACSL4, ACSM1, ACSS2, ADAMTS16, ADCY1, ADCY6, ADCY9, ADIG, ADIPOQ, ADIRF, ADO, ADORA1, ADRA1A, ADTRP, AFF1, AFF4, AGBL1, AGL, AGO4, AK4, AKAP6, ALCAM, ALDH1L2, ALDH5A1, ALDH6A1, ALOX5, ALS2, AMOT, AMOTL1, AMPD3, ANGPTL8, ANKEF1, ANKLE2, ANKRD33B, ANO6, ANXA7, AOC1, AP4B1, AP4E1, AP5M1, APOE, APOL6, APPL1, AR, ARHGEF37, ARL5A, ARL5B, ASB1, ASB15, ASB4, ATE1, ATF5, ATF6, ATG2B, ATP11A, ATP2A2, ATP2B1, ATP7A, ATP7B, ATP8A1, ATP9A, ATRN, ATXN1, ATXN1L, B3GNT6, BATF2, BCL2, BDH1, BDP1, BLTP3A, BMPR1A, BPNT2, BRCA1, BST1, C1QA, C1QB, C1QC, C2CD2, C3AR1, C5AR1, CACUL1, CAP2, CARNMT1, CBLL1, CCBE1, CCDC3, CCDC6, CCL24, CCNT1, CCR5, CD163, CD164, CD1E, CD209, CD226, CD300A, CDADC1, CEP104, CEP350, CEP68, CEP97, CERT1, CGNL1, CHI3L1, CHL1, CHML, CHRNB4, CIDEA, CIDEC, CILK1, CKB, CLASP2, CLCN4, CLCN5, CLDN10, CLDN15, CLEC4A, CLEC4G, CLIC5, CLIP4, CLOCK, CLPB, CLSTN2, CLU, CMTR2, CNST, CNTN1, COL4A3, COL4A4, COLQ, COMMD8, CPD, CR2, CREBRF, CRPPA, CRYBG3, CSF1, CSF1R, CSF2RB, CSRNP3, CTNNA3, CUL5, CXCL9, CYBB, CYP2B6, CYP3A4, DCAF10, DCHS2, DENND1B, DENND5B, DEPTOR, DESI2, DICER1, DIP2C, DIXDC1, DKK1, DKK2, DLG1, DLG2, DMXL1, DNAH11, DOCK4, DPP8, DPY19L4, DPYSL3, DUSP16, DYNC1LI2, EARS2, EHHADH, EIF4EBP2, ELOA, ELOVL5, ELOVL6, ELP1, ENAH, EPG5, EPHA3, EPHA7, EPHX1, ERBB4, ERMP1, ERN1, ESRRG, EXD2, EXOC8, EYA4, F13A1, F5, FABP4, FADS6, FAM120C, FAM185A, FAM199X, FAM20B, FAM217B, FAM8A1, FASN, FBP1, FBXO28, FBXO30, FBXO32, FBXO40, FBXO45, FCGR1A, FCGR2A, FCGR2B, FCGR3A, FFAR4, FGB, FGF1, FGF6, FKTN, FLVCR2, FMO3, FNIP1, FOLR2, FOXJ2, FOXN2, FRAS1, FRAT1, FREM2, FRK, FSD1L, FYB2, FYTTD1, FZD5, G3BP2, G6PD, GAB2, GALNT10, GANC, GDA, GDF11, GFOD1, GFPT1, GHR, GLYAT, GM2A, GNA13, GNA15, GNAI1, GNAQ, GOPC, GPAM, GPR107, GPR153, GPR34, GPT2, GREB1L, GRIN3A, GRIP1, GRSF1, GSTA2, GSTT2, GTF3C4, GUCY2D, GYG2, H6PD, HCK, HDAC9, HEATR5A, HECA, HECTD1, HERC1, HES4, HGF, HIC2, HIPK3, HLCS, HOOK3, HOXD4, HSPA4L, HTR7, HYCC2, IARS1, IDH1, IDS, IFIT1, IGSF10, IGSF9B, IKZF2, IKZF4, IL10RA, IL6ST, IMPACT, INSR, IPMK, IPO11, IPO7, IREB2, ITCH, ITGA2, ITGAM, ITGAV, ITGB6, ITGB8, KBTBD7, KBTBD8, KCNA7, KCNMA1, KCNQ5, KDM1B, KDM7A, KIAA0513, KIAA0930, KIAA1549, KIF12, KIF5B, KIF5C, KLB, KLF9, KLHL24, KLHL28, KLHL3, KLHL31, KLHL6, KLHL8, KPNA1, KPNA3, KPNA6, KRAS, LARP4B, LBP, LEP, LGALS12, LGALS3BP, LGR4, LHCGR, LIFR, LIMCH1, LIN54, LIPE, LMBRD2, LMO1, LNPEP, LONRF3, LPL, LRP1, LRP6, LRRC2, LRRC25, LTN1, LYRM7, LYSMD3, MAL2, MAMDC2, MAP3K20, MAP4, MAPK9, MARCHF5, MARCHF6, MB21D2, MBTD1, MCAM, MCF2L2, MDFI, MDM2, MED13, MEGF6, MET, METTL21C, METTL4, MGST1, MIB1, MIER3, MITF, MLEC, MMP25, MOGAT1, MON1B, MORC3, MPEG1, MPP7, MRTFB, MSANTD3, MSMP, MSR1, MST1, MST1R, MT-ND1, MT-ND2, MT-ND5, MT-ND6, MTF1, MTMR10, MTMR9, MTO1, MTR, MTRR, MTURN, MTX3, MX2, MYOM3, MYPN, N4BP1, N4BP2, NAPEPLD, NCF1, NCKAP1, NCOA2, NDC1, NEDD1, NEDD4, NETO2, NEU3, NF1, NFAT5, NFATC3, NIP7, NIPA1, NKAIN2, NNAT, NNT, NOS1, NOTCH2, NOX5, NPR3, NR1D2, NR3C2, NRXN1, NT5C1A, NT5DC3, NUAK1, NUDT15, NUP58, OPA3, OR51D1, OR51E1, OR51E2, OSCP1, OTUD3, OTUD7B, OXCT1, OXSR1, P2RY12, PADI2, PAFAH1B2, PANK1, PANK3, PANX1, PAPSS2, PARS2, PCDH7, PCK1, PCK2, PCM1, PCNX1, PCYOX1, PCYT1A, PDE12, PDE3B, PDE4D, PDE4DIP, PDE8A, PDP2, PDPK1, PDPR, PDZD2, PEX13, PGAP1, PGD, PGM2L1, PIP4K2B, PJA2, PLIN1, PLIN4, PLXNA4, PLXNC1, PM20D2, PNPO, POPDC1, POU6F1, PPARA, PPARG, PPARGC1B, PPM1K, PPM1L, PPP1R1B, PPP1R2, PPP1R3D, PPP1R9A, PPP2R2C, PRKAA2, PRKAB2, PRKAR2A, PRKCA, PRKD3, PRKG1, PRNP, PROX1, PRR5L, PRRG3, PRRT4, PRUNE2, PTAFR, PTGER3, PTPN11, PTPN14, PTPN21, PTPN3, PTPN4, PUM2, PYGO1, QKI, QPRT, RAB11FIP2, RAB21, RAI14, RALGAPB, RANBP6, RARRES1, RASEF, RBM27, RBM47, RBP4, RBSN, RC3H1, RC3H2, RETREG1, RGN, RHOBTB3, RIF1, RIPOR2, RMND5A, RNF125, RNF141, RNF150, RNF214, ROCK2, RORA, ROS1, RPP40, RPS6KA3, RRM2B, S100G, SAAL1, SAMD12, SAMD8, SAR1B, SBNO1, SCAF11, SCAMP1, SCD, SCRN3, SDK2, SEC23IP, SELENOI, SEMA3C, SEPSECS, SESN3, SETBP1, SETD7, SFRP5, SGK2, SH3GL2, SIGLEC1, SIK2, SIM1, SIRPB2, SKIC3, SLC12A2, SLC13A3, SLC16A1, SLC16A10, SLC16A2, SLC16A7, SLC16A9, SLC25A15, SLC25A30, SLC25A46, SLC26A2, SLC26A7, SLC27A6, SLC35B4, SLC35D1, SLC35E2B, SLC36A1, SLC37A2, SLC4A4, SLC60A2, SLC6A2, SLC7A1, SLC9A2, SLC9A6, SLC9A7, SLCO5A1, SLF2, SLIT2, SLK, SMAD3, SMC1A, SMCR8, SMPD3, SMYD1, SNX13, SOCS6, SOCS7, SORT1, SOS2, SOST, SOX6, SP4, SPAG9, SPATA25, SPC25, SPECC1, SPOPL, SPPL2A, SPTB, SRXN1, SSH2, ST8SIA5, STAT1, STK38L, STON2, STRIP2, STXBP4, SUCNR1, SULF1, SYDE2, SYN3, SYNM, SYNPO2, TAB3, TANC2, TAOK1, TBC1D16, TBL1XR1, TBXAS1, TCP11L1, TDRP, TEAD1, TECTB, TENM4, TET1, TF, TFAM, TFEC, TFRC, TGFBR1, TGM5, THEMIS2, THRB, THRSP, THUMPD1, TIAM1, TIGAR, TIMD4, TKT, TLR7, TLR8, TMC7, TMEM106B, TMEM170B, TMEM245, TMEM263, TMEM65, TMEM87B, TMTC3, TNFSF15, TNKS, TNKS2, TNPO1, TOR1AIP2, TRARG1, TRIM23, TRIM33, TRIP11, TTL, TTLL7, TTPA, TUB, TXLNB, TYW1, UBN2, UBR1, UBR3, UBXN2A, UGGT1, UHMK1, USF3, USP13, USP24, USP32, USP45, USP9X, UVRAG, VAMP7, VCPIP1, VKORC1L1, VPS13C, VSIG4, VSTM1, VWA2, WASHC4, WDFY3, WDR7, XCR1, XIAP, XIRP2, XPNPEP2, XRN1, XYLT1, YARS2, ZBTB26, ZBTB34, ZBTB39, ZBTB41, ZBTB44, ZBTB6, ZC3H12C, ZCCHC14, ZDHHC17, ZDHHC23, ZFP82, ZFYVE16, ZKSCAN1, ZMAT3, ZMYM4, ZNF10, ZNF106, ZNF19, ZNF24, ZNF248, ZNF385B, ZNF432, ZNF445, ZNF449, ZNF469, ZNF518A, ZNF557, ZNF570, ZNF641, ZNF660, ZNF697, ZNF770, ZNF782, ZNF793, ZNF805, ZNF81, ZNF814, ZSWIM5, ZYG11B, ZZEF1
Column: pone.0251868.s006.xlsx-downreg_48h-gene_name
Caption: for downregulated genes were much higher. All sets of DE genes are listed in **S1 Table**  Lists of DE genes in beef LT over time.(XLSX)  Click here for additional data file

Genes (1095): AAMDC, ABCA13, ABCC8, ABRACL, ABTB1, ACKR1, ACP4, ACTL8, ACTN1, ADAM8, ADGRG5, ADM, ADM2, AGER, AHI1, AIFM3, AIMP1, AK1, ALKBH6, AMN, ANAPC11, ANAPC15, ANKRD12, ANTKMT, ANXA3, APOA1, APOA4, APOM, APRT, ARC, ARHGAP15, ARHGAP33, ARHGDIB, ARHGEF1, ARHGEF19, ARHGEF4, ARL2, ARL6IP4, ARL9, ARRDC1, ASB18, ASCC1, ASF1B, ASIP, ASMT, ASPM, ATF3, ATG101, ATG9B, ATOX1, ATP2C2, ATP5F1D, ATP5F1E, ATP5IF1, ATP5MC1, ATP5ME, ATP5MF, ATP5MJ, ATP5MK, ATP5PD, ATP6V0D2, ATP6V1F, ATRX, ATXN7L1, ATXN7L2, AUP1, AURKAIP1, AVIL, AVPI1, AVPR1A, B9D1, BAD, BAIAP2L2, BARX1, BCAP31, BCL2A1, BEND6, BHLHE40, BLOC1S1, BLOC1S2, BLVRB, BNIPL, BOLA3, BORCS8, BRD10, BRI3, BRSK1, BUD31, C2CD4B, C8G, C8orf89, CA14, CA9, CABYR, CACNG1, CACNG4, CAD, CALD1, CALML4, CARMIL2, CATSPER4, CATSPERQ, CAV3, CCAR1, CCDC107, CCDC112, CCDC138, CCDC167, CCDC18, CCDC183, CCDC28B, CCDC30, CCDC34, CCDC42, CCDC59, CCDC60, CCDC61, CCDC78, CCDC88B, CCER2, CCL1, CCL21, CCL25, CCL5, CCNA2, CCNB1, CCNP, CCR8, CD2, CD27, CD3D, CD3E, CD3G, CD5, CD52, CD6, CD69, CD7, CD79B, CD8A, CD8B, CD96, CDC20, CDC25B, CDC42EP5, CDC6, CDCA8, CDH19, CDH20, CDK2AP2, CDK3, CEBPZOS, CELF4, CENPA, CENPE, CENPF, CENPS, CENPT, CEP126, CEP131, CEP55, CEP72, CFAP119, CFAP36, CHCHD10, CHCHD6, CHCHD7, CHMP2A, CHMP4A, CHRDL2, CHRNE, CHRNG, CIAO2B, CIB2, CIMIP2B, CINP, CIRSR, CISD3, CIT, CITED4, CKAP2, CKM, CLASRP, CLDN19, CLGN, CLTB, CMC1, CMC2, CMC4, CNN1, CNN2, CNPY2, COL20A1, COL7A1, COMMD1, COMMD6, COPS6, COPS9, COQ10B, COX14, COX17, COX5B, COX6A2, COX6B1, COX7A1, CPA5, CPNE9, CRABP1, CRABP2, CREB5, CRIP1, CROCC, CRTAM, CRYAB, CRYM, CSPP1, CSRP2, CSRP3, CST6, CST7, CTSW, CTXN3, CXCL3, CXCL8, CXXC1, CYB561D1, CYP26B1, CYP27B1, CYSLTR2, CYSTM1, DAD1, DBN1, DBNDD2, DCTPP1, DDIT3, DENND1C, DENND6B, DEPP1, DERL3, DGCR6L, DGUOK, DHRS7B, DHRS7C, DIAPH3, DLGAP4, DLGAP5, DMAC1, DNAAF4, DNAJB1, DNAJC1, DNAJC4, DNLZ, DNM3, DNPH1, DPCD, DPM3, DPY30, DQX1, DRAP1, DRC3, DSG4, DTNB, DTNBP1, DUSP23, DUSP26, DUT, DXO, DYNLRB1, DYNLRB2, E4F1, ECRG4, ECSCR, EDF1, EDN1, EGFL8, EIF3H, EIF4EBP1, EIF4EBP3, EIF5B, ELOB, EMC9, ENG, ENHO, ENO3, EPHB6, EPS8L2, ERAS, ERBB3, ERP27, ESF1, ESPL1, ETHE1, ETV2, EVA1C, EXOSC4, EZH2, F2, FAAH, FAAP20, FABP3, FABP7, FAM131C, FAM161A, FAM162A, FAM163A, FAM174C, FAM193B, FAM204A, FAM229A, FAM229B, FAU, FBN3, FBXL15, FBXO17, FDX2, FGFR4, FHAD1, FHL2, FHL3, FIBP, FITM1, FKBP2, FLT3LG, FMC1, FOS, FOSL1, FOXC2, FOXJ1, FTH1, FTL, FUOM, FXYD1, FXYD5, FXYD7, FYB1, GABARAP, GADD45B, GADD45G, GADD45GIP1, GAL, GAMT, GAN, GATA3, GATD1, GBGT1, GCAT, GDF1, GEM, GFAP, GFI1, GFRA4, GFUS, GIMAP7, GJC2, GJC3, GLB1L2, GNAT1, GNB3, GNG11, GNG5, GPR143, GPR35, GPR4, GPS2, GPX4, GRAP2, GRB14, GSTM1, GSTP1, GUK1, GYPC, H1-10, H2AC11, H2AJ, H2BC15, H3-3A, H3-5, HAGHL, HAMP, HAPLN2, HCFC1R1, HCRTR1, HCST, HDDC2, HDGFL2, HES6, HESX1, HIGD1B, HINT2, HJURP, HMGB3, HMGN5, HOPX, HOXA4, HOXC9, HPDL, HPN, HRAS, HS3ST6, HSD17B1, HSF1, HSF4, HSPA1A, HSPA6, HSPB1, HSPB2, HSPB3, HSPB6, HSPE1, HYPK, ICAM3, IER3, IFI27L2, IFITM10, IFT43, IGF2, IGFLR1, IGIP, IL12RB1, IL18BP, IL2RB, INAFM1, INCA1, INHA, INSL3, INSL6, INSYN1, IPCEF1, IRX5, ISY1, ISYNA1, ITGA2B, ITGAD, ITK, IYD, JOSD2, JSRP1, JTB, JUNB, KAT2A, KCNJ14, KCNJ8, KCNK1, KHK, KIF11, KIF14, KIF15, KIF18B, KIF20A, KIF22, KIF4A, KIR2DL5A, KLRD1, KLRG1, KLRK1, KRT10, KRT8, KRTCAP2, L1CAM, LAG3, LANCL3, LARGE2, LARP7, LAT, LAX1, LAYN, LCK, LENG1, LGALS1, LGI2, LHB, LIMD2, LIN7B, LRP3, LRRC1, LRRC26, LRRC36, LRRC61, LRRC71, LRWD1, LSM1, LSM7, LSMEM2, LTB, LTF, LUC7L, LUC7L3, LY6E, LY6G5B, LYRM2, MACROD1, MAG, MALSU1, MAMDC4, MAMSTR, MAP1B, MAP1LC3A, MAP2, MAP9, MAPK15, MATK, MC1R, MCRIP2, MDK, MDP1, MEA1, MED29, MELK, MFRP, MGMT, MIA, MICALL2, MICOS10, MICOS13, MIF, MIS18BP1, MISP3, MIX23, MKI67, MKRN2OS, MMAB, MNS1, MPG, MPHOSPH8, MPP3, MPP4, MPST, MPZ, MRLN, MRPL11, MRPL12, MRPL21, MRPL23, MRPL27, MRPL30, MRPL36, MRPL40, MRPL41, MRPL52, MRPL55, MRPL57, MRPL58, MRPS14, MRPS15, MRPS17, MRPS18C, MRPS2, MRPS25, MRPS26, MRPS33, MS4A13, MSANTD1, MT1E, MT2A, MT3, MTG1, MUSTN1, MUTYH, MXD3, MYB, MYBL2, MYH6, MYH7B, MYL11, MYL12B, MYL4, MYL6, MYL6B, MYL9, MYO1G, MYOD1, MYOZ1, MZT2B, NAA10, NAA38, NACA, NANS, NCAPD2, NCBP2AS2, NCMAP, NCR3, NDC80, NDUFA11, NDUFA2, NDUFA3, NDUFA6, NDUFA7, NDUFA8, NDUFAF2, NDUFAF8, NDUFB1, NDUFB10, NDUFB3, NDUFB4, NDUFB7, NDUFB8, NDUFS3, NDUFS5, NDUFS6, NDUFS7, NDUFS8, NENF, NEXN, NFIB, NHP2, NINJ1, NKX6-3, NME1, NME9, NMRK2, NOL3, NOL7, NOP16, NOSIP, NOVA1, NOXA1, NPAS2, NPFF, NRIP3, NSG2, NSMF, NSRP1, NT5C, NTN3, NTN5, NTRK1, NTSR2, NUDT2, NUDT22, NUF2, NUPR1, NUPR2, NUSAP1, ODAD1, OSBPL7, OSGIN1, OTUB1, OVGP1, OXT, P2RY6, P4HA3, PABPN1, PAFAH1B3, PAGR1, PAM16, PAPPA, PARP3, PAXX, PCLAF, PCP4L1, PDCD1, PDZK1, PEBP4, PER1, PET100, PFDN2, PFDN5, PFDN6, PFKFB1, PFN1, PGAM2, PHGDH, PHPT1, PIERCE2, PIMREG, PIN4, PITX1, PKIG, PLA2G4B, PLAC8L1, PLB1, PLIN5, PLK1, PLLP, PLP1, PLPPR2, PLVAP, PMP2, PNCK, PNISR, PNKD, PNKP, PNMT, PODXL2, POLR1D, POLR1G, POLR2F, POLR2I, POLR2J, POLR2L, POMC, POU2AF3, POU3F1, PPDPF, PPIG, PPM1N, PPP1R14A, PPP1R15A, PPP1R1A, PPP1R27, PQBP1, PRADC1, PRAM1, PRF1, PRKCG, PROSER2, PRPF40B, PRR32, PRR5, PRX, PSMA7, PSMB10, PSMC3IP, PSME2, PSMG3, PSMG4, PSRC1, PTDSS2, PTMA, PTPMT1, PTPRCAP, PTPRH, PTTG1, PURA, PUSL1, PVRIG, PYCR3, PYM1, PYROXD2, RAB24, RAB27B, RAB33A, RAB37, RAC2, RADX, RALY, RAMP1, RANBP1, RARRES2, RASAL3, RASGEF1A, RASGRP2, RASL11A, RBBP6, RBFOX3, RBM25, RBMX2, RDH5, RECQL4, REM1, REM2, RERG, RFXANK, RGS5, RHBG, RHOD, RHOF, RHOH, RIBC1, RINL, RIPK3, RNASE1, RNASEH2C, RND1, RND2, RNF122, RNF207, RNF208, RNF223, ROMO1, RP9, RPL11, RPL12, RPL13, RPL13A, RPL14, RPL18, RPL18A, RPL19, RPL21, RPL23, RPL23A, RPL24, RPL26, RPL27, RPL27A, RPL28, RPL29, RPL32, RPL34, RPL35, RPL35A, RPL36, RPL36A, RPL36AL, RPL37, RPL37A, RPL38, RPL39, RPL5, RPL6, RPL7A, RPL8, RPL9, RPLP1, RPLP2, RPP21, RPS10, RPS11, RPS12, RPS13, RPS14, RPS15, RPS15A, RPS16, RPS17, RPS18, RPS19, RPS20, RPS21, RPS24, RPS25, RPS26, RPS27A, RPS28, RPS29, RPS3, RPS3A, RPS5, RPS6, RPS7, RPS8, RPS9, RRAD, RRAS, RRM2, RSBN1L, RSRC1, RTEL1, RTKN, RTN2, RWDD1, RXFP2, RYR2, S100A1, S100A13, S100A2, S100A4, SAG, SAP25, SAPCD1, SAXO2, SBK2, SCARF1, SCG3, SCML4, SCN7A, SCNM1, SCRN2, SDHB, SEC16B, SEC61B, SEC61G, SELP, SEM1, SEPTIN1, SEPTIN4, SERF1A, SERF2, SERPINC1, SF3A2, SF3B5, SFRP2, SH2D2A, SHISA4, SHLD1, SIGIRR, SIRT2, SIT1, SIVA1, SIX2, SKA3, SLA2, SLAMF1, SLC20A1, SLC25A41, SLC27A5, SLC28A1, SLC2A3, SLC38A3, SLC39A2, SLC39A5, SLC45A2, SLC46A2, SLC7A10, SLC9A5, SLCO1C1, SLIRP, SLN, SLX9, SMARCD3, SMCO4, SMDT1, SMG9, SMIM11, SMTN, SMTNL1, SNAPC4, SNRNP25, SNRNP27, SNRNP70, SNRPD1, SNRPD2, SNRPD3, SNRPG, SORCS1, SORCS3, SOX10, SOX15, SPAG5, SPAG6, SPAG7, SPATA31F3, SPC24, SPDYA, SPINT2, SPOCK1, SPTBN5, SREK1, SREK1IP1, SRM, SRPK3, SRRM5, SRSF11, SSBP4, SSNA1, SSR4, STAC2, STARD3, STAT4, STC2, STX10, STX1A, SURF1, SURF2, SV2A, SYCP1, SYN1, SYNGR1, SYNGR3, SYTL1, SYTL2, TAF10, TAF1D, TAGLN, TBC1D10C, TBCA, TBX1, TCEA3, TCEAL9, TCF7, TDRD10, TEC, TFPT, TGM1, TH, THAP3, THAP4, THOC6, TIMM8B, TKTL2, TLE6, TLR9, TM4SF1, TM4SF5, TMA7, TMC4, TMCO2, TMEM108, TMEM134, TMEM141, TMEM147, TMEM158, TMEM223, TMEM225B, TMEM256, TMEM258, TMEM265, TMEM71, TMEM82, TMEM86B, TMEM88, TMOD4, TMSB10, TMSB4X, TMUB1, TNFRSF12A, TNFRSF18, TNFRSF4, TNFRSF6B, TNFSF14, TNNC2, TNNI1, TNNI2, TNNT1, TNNT2, TNNT3, TOMM6, TOMM7, TOMT, TOP2A, TOX2, TP53I3, TPM2, TPM4, TPSB2, TPT1, TRAPPC1, TRAPPC5, TRAT1, TRIR, TRMT112, TROAP, TRPC4, TRPM2, TRPT1, TSPAN2, TSR3, TSSC4, TSSK4, TTC21A, TTK, TUBB1, TWF2, TXN, TXNDC17, UBA52, UBALD1, UBALD2, UBD, UBE2C, UBE2E2, UBL4A, UBL5, UFSP1, UGT8, UHRF1, UNC13D, UPF3B, UPK3B, UPP1, UQCC2, UQCC5, UQCR10, UQCR11, UQCRQ, USE1, USP50, UXT, VAMP5, VEGFB, VPS52, WASF1, WBP4, WDR27, WDR83, WDR86, WDR97, WFDC1, XCL1, YBX2, YJU2B, ZAP70, ZBTB20, ZC3H10, ZC3H6, ZCRB1, ZCWPW1, ZDHHC12, ZFAND2A, ZIC4, ZMAT5, ZMYND10, ZMYND19, ZNF358, ZNF414, ZNF428, ZNF444, ZNF575, ZNF580, ZNF683, ZNF692, ZNF74, ZNHIT1, ZYX
Column: pone.0251868.s006.xlsx-upreg_72h-gene_name
Caption: for downregulated genes were much higher. All sets of DE genes are listed in **S1 Table**  Lists of DE genes in beef LT over time.(XLSX)  Click here for additional data file

Paper: PMC8148330 (part 1 of 2)
